Source: Rummagene, which extracts columns of genes from supplementary tables. Genes are given as human symbols even where the study used another organism, and not in the table's order.

Genes (91): ACHE, ADRA1A, ADRA1B, ADRA1D, ADRA2A, ADRA2B, ADRA2C, ADRB1, ADRB2, AHR, AKR1C3, AKT1, APP, AR, BCL2, CALM1, CASP3, CCND1, CHRM1, CHRM2, CHRM3, CHRM4, CHRM5, CHRNA2, CHRNA7, DPP4, DRD1, DRD2, DRD5, EDNRA, EGFR, ESR1, ESR2, F10, F2, F7, FOS, GABRA1, GABRA2, GABRA3, GABRA5, GABRA6, GABRE, GABRG3, GSK3B, HIF1A, HTR1A, HTR1B, HTR2A, HTR2C, HTR3A, IL10, IL6, ITGB3, KCNH2, LTA4H, MAOA, MAOB, MAPK14, MDM2, MIF, MMP2, MMP9, MYC, NFKBIA, NOS2, NOS3, NR1I2, NR1I3, NR3C2, OPRM1, PCNA, PDE3A, PON1, PPARG, PRKCA, PRKCB, PTGS1, PTGS2, RXRA, SCN5A, SHBG, SLC6A2, SLC6A3, SLC6A4, STAT3, TNF, TOP2A, TOP2B, TUBB, VEGFA
Column: IPHB_60_2123934.nxml--Gene_names
Caption: Venn diagram was constructed and 91 overlapping targets between GX and MIRI were obtained (**Table 1**)  Ninety-one overlapping targets between GX and MIRIACHEADRA1AADRA1BADRA1DADRA2AADRA2BADRA2CADRB1ADRB2AHRAKR1C3AKT1APPARBCL2CALM1CASP3CCND1CHRM1CHRM2CHRM3CHRM4CHRM5CHRNA2CHRNA7DPP4DRD1DRD2DRD5EDNRAEGFRESR1ESR2F10F2F7FOSGABRA1GABRA2GABRA3GABRA5GABRA6GABREGABRG3GSK3BHIF1AHTR1AHTR1BHTR2AHTR2CHTR3AIL10IL6ITGB3KCNH2LTA4HMAOAMAOBMAPK14MDM2MIFMMP2MMP9MYCNFKBIANOS2NOS3NR1I2NR1I3NR3C2OPRM1PCNAPDE3APON1PPARGPRKCAPRKCBPTGS1PTGS2RXRASCN5ASHBGSLC6A2SLC6A3SLC6A4STAT3TNFTOP2ATOP2BTUBBVEGFA

Paper: PMC9553176
